Source: Rummagene, which extracts columns of genes from supplementary tables. Genes are given as human symbols even where the study used another organism, and not in the table's order.

Genes (7): DIO3 MAB21L3 USE1 UBA7 CENPX DIO2 ACKR2
Column: dsw016.nxml--Chromosome_of_highest_higher_homology_with_3
Caption: good homology with their corresponding chromosomes in the diploid A or D genome (Figs **2**)  Chromosome collinearity between tetraploid cotton and diploid cottonD2D5D3D12D9D10D1D4D6D11D7D8D13

Paper: PMC4909315
